Paper: PMC9750876
Source: Rummagene, which extracts columns of genes from supplementary tables. Genes are given as human symbols even where the study used another organism, and not in the table's order.

Column: 41417_2022_Article_504.pdf-10-Unnamed_2
Genes (5): GART, PPAT, PFAS, AMPD2, PAICS
